Paper: PMC11377054
Gene lists read by software from the paper's tables and supplementary files (Rummagene). Names were converted to human gene symbols, whatever the organism studied; row order is not kept.

Column: coneu-37-515.nxml-Table_1-Gene
Genes (29): MYOT, DYSF, GIPC1, PLIN4, FLNC, RYR1, NEB, SMPX, ANO5, ACTN2, CRYAB, GNE, MYH7, LRP12, TARDBP, NOTCH2NLC, TTN, DES, RILPL1, ADSS1, DNAJB6, ABCD3, DNAJB2, MATR3, LDB3, VCP, CAV3, TIA1, HNRNPA1
